Source: Rummagene, which extracts columns of genes from supplementary tables. Genes are given as human symbols even where the study used another organism, and not in the table's order.

Genes (8): NSUN5, TCOF1, UTP14A, TTF1, HEATR1, PHF6, POLR1G, TAF1C
Column: gkv1312.nxml--Gene_name
Caption: rRNA transcription initiation, repression, termination and processing as well as ribosomal assembly (see Table **1**)  List of nucleolar putative ATM-targets regulating rRNA transcriptionTCOF1CD3EAPTAF1CTTF1UTP14APHF6NSUN5HEATR1

Paper: PMC4737151
